Source: Rummagene, which extracts columns of genes from supplementary tables. Genes are given as human symbols even where the study used another organism, and not in the table's order.

Genes (9): SP1 SP2 SP3 SP4 SP5 SP6 SP7 SP8 SP9
Column: ao5c04272.nxml-1-experiment_number

Paper: PMC12444549
